Paper: PMC4669662
Source: Rummagene, which extracts columns of genes from supplementary tables. Genes are given as human symbols even where the study used another organism, and not in the table's order.

Column: 12863_2015_Article_296.nxml--Gene
Caption: Following a PCA adjustment for ancestry (Additional file **1**)  The 20 SNPs which are most associated with asthma, corrected by the first three principal components for ancestryIntergenicIQCJ-SCHIP1C10orf11LOC100130458PIEZO2TAF3GNG12-AS1CREB5CREB6GALNTL6ZNF280DvDNM3
Genes (7): CREB5, GALNTL6, IQCJ-SCHIP1, LRMDA, PIEZO2, TAF3, ZNF280D

Column: 12863_2015_296_MOESM1_ESM.docx-1-Gene
Genes (33): CATSPERT, CDH6, CHST2, CPT1A, CREB5, CUL9, DLGAP2, DNM3, ENTREP2, FAM81B, GALNTL6, GNG4, IFT80, IQCJ-SCHIP1, LIPC, LRMDA, MFAP3L, MSRA, NTRK2, PDE3A, PIEZO2, PLEKHH1, PRDM8, SCHIP1, SLC24A3, SLC2A5, SRF, STIMATE-MUSTN1, TAF3, TMEM150C, VKORC1L1, XKR4, ZNF280D
